Paper: PMC10948791
Source: Rummagene, which extracts columns of genes from supplementary tables. Genes are given as human symbols even where the study used another organism, and not in the table's order.

Column: 41467_2024_46596_MOESM8_ESM.xlsx-human_CD-napRNA-Unnamed_22
Genes (126): TSPAN9 TLN2 MXD4 CEP112 MIER2 ARHGAP26 SLC41A2 SCAMP1 NUBP1 EDC4 WWOX MTERF1 SYNRG PRC1 WDR4 TTC38 PKN3 RIN3 HDAC11 BYSL TCF4 TERT COG5 MAP2K3 ITSN2 FAM169A MAP3K7CL SLC38A10 AP3D1 ANKH SLC25A26 TPCN2 TMEM9 SIPA1L3 KIF1A ARHGAP10 TBL1X PPP3CA ALDH5A1 SH3RF3 LSM1 SNX8 CEP126 TBC1D9B PYGB SLC6A11 CAPN10 ZNF514 FRMPD4 SYNE1 TIMM44 SORBS1 TENT4A ZMYND8 ADAP1 THRB GARRE1 NINL NEO1 EBF1 DDX27 PPCDC RMDN3 NCOA2 PTPRU CERK SLC4A2 AGPAT4 RFC1 TSC2 HR KLHL29 MIDEAS UQCC1 RPL35A TGFBRAP1 RNF220 IGHMBP2 PLXNA1 COL18A1 CCSER2 GNPAT WDR1 GRIK4 LRIG1 ARHGEF17 GLYR1 RBM19 TSPAN33 EEPD1 NPAS2 DUS4L PROSER1 EPB41L4B PLBD2 MAD1L1 ECE1 PITPNM2 PPP1R12B RAB17 XAB2 GAD2 CNNM2 SKI CARD19 MYO10 BAIAP2 ACSS1 GLI2 ZNF787 PI4KA LNPEP TEAD2 MDM4 MEGF6 BCL9L SLC35E4 NXN PDE9A CEP131 ELL ACTR5 MED8 PID1 COPG1 WFS1

Column: 41467_2024_46596_MOESM8_ESM.xlsx-human_ACA-napRNA-Unnamed_22
Genes (183): MMP15 POLN TECPR1 MTSS1 FMN2 POLE2 EPHA5 TCF20 MAPK8IP3 KIAA1217 ZHX2 NPTXR DHX37 NEK6 TRERF1 HNF4A ZNF875 CXXC5 UTY SCFD2 BEND3 MOGAT2 CEP89 C6orf58 FDX1 ATG7 TK2 PCNX2 INTS1 IL11RA PTPN14 LIPA CLOCK SOX13 ARHGAP27 RDX ECE1 SSH1 LYRM4 ANKRD44 NIPBL ELAPOR2 SLC35F1 PHC2 SIL1 POM121 LNPK MPP3 CTSB SUGP2 OTUD7A LYN PHLDB1 TBXA2R INPP5A GKAP1 LRRC8B CLEC16A SHROOM4 KAZN SHANK2 RIMS3 ANK2 SLC22A23 CASD1 PANX2 KDM7A DGCR2 SRC CALD1 BAHCC1 NFIB PCSK6 DHRS3 HTRA1 BCR PACSIN2 ARL15 FBXO21 CASP3 ANKRD33B TANC2 ABCA1 CLTA GLIS3 ANKMY2 CCNJL PTPN11 STX17 ADCY8 PEX13 MKNK2 MCF2L DTX2 PRDM8 PDS5B DROSHA NDUFS6 PLXNA4 PCNT ADAM23 SLC25A37 CERS6 TAF1 C1QBP DCLK1 SAXO6 SIPA1L3 NCOR1 MED27 PPP1R12C CGNL1 GTF2I ME3 DNAAF19 VAC14 LDLRAD4 NCS1 CHDH CCDC50 SLC17A9 RNF207 USP34 UBE4B DUSP16 RAD18 IPPK DCTN4 NEK10 ROR1 SOBP ODR4 TACC2 SP140 GRAMD4 TUBB2A DRC3 ABCA2 CDH13 FCHSD2 NHSL3 SAE1 IKBKG COL5A1 ATP11A SH3PXD2A ZFPM1 RAB20 MAST2 RFC4 TBC1D14 DCP1B GPATCH2 CEMIP SLC66A2 MYBL2 COL27A1 RXRA CERS5 PRELID2 MECOM CPA6 PTPRF MRPS27 TSG101 HDAC5 GRK5 DENND3 TRAPPC9 MTMR9 MGAT5 MYO9B IQCJ-SCHIP1 TESC FRMD4A NRF1 MICAL3 PTPN2 PLAC1 KIF1A FOSL2 ATXN1 GPC6

Column: 41467_2024_46596_MOESM9_ESM.xlsx-human_silRNA-Unnamed_22
Genes (510): VPS35 NOC2L HELZ CEP290 SH3GL1 SETD1A AKAP13 MAZ FAM91A1 WDR3 TRA2B LIG3 AOX1 TSC2 UTRN SOS1 FADS2 SNRNP70 USP34 PARP4 HAUS6 EGFR KHDC4 BAHD1 INTS6 HSPA9 PRPF38A PPP1R12C DNAJC13 MED12 EIF2AK1 CTU2 KAT7 ATG16L2 LAMA5 ETS2 NEDD4 CEP295 DOCK10 PARP3 MAP3K6 GRWD1 SMARCA4 DDA1 GCN1 CAPNS1 SMTN MAPKAPK5 RAP1GAP2 PCNT SLK ALS2 STX1A SF3A3 MAN2C1 DST QTGAL ARAP3 NBPF1 SETX PANK4 DNTTIP1 GOLGA2 MIER2 ATOSB MED12L DGKZ PDE4DIP NAP1L1 DDX56 ANLN MEAF6 DLST DHX33 DDX3X VCPKMT TUBG1 OTUB1 MAST3 RCOR1 PSEN2 SMC3 NOL10 KPNA3 POP1 STAM2 CROCC NOL6 EPB41L3 KIFC3 SYNRG MAN2A2 UFSP2 PHF6 PARP8 GRK2 MAGED4 MPHOSPH10 HNRNPA1 PTCD3 ZMYND11 NOLC1 LONRF2 RASL11A SHPRH BCOR SLMAP HTD2 TP53I3 VPS16 ANAPC2 ABHD12 NUP155 CLSPN HNRNPK AKAP8L KATNAL1 POLE NFAT5 WASHC2A HNRNPA3 GOLGA4 ACBD3 RAB3GAP2 ANTXR2 CCDC66 ACAD9 RTEL1 LIN9 CDC42BPA MYO18A DEAF1 C9orf78 SMARCE1 DEK BUB1B ZC3H7B INTS8 EHMT1 PLEKHM2 STRN4 CCDC88A EIF5B NAE1 PRKAR2A ACVR2B XPO5 SAFB SMARCA2 TRRAP ACSL3 INTS3 EP300 OFD1 INTS1 ANKRD27 SCAI ATP2B1 AHCYL1 ZNF638 RARS2 ZNF300 DNMT1 RPL38 ANKRD18B TNRC6B SLC37A2 ARHGAP27 TPR ALAD PIK3R1 CC2D1B MINK1 PTDSS2 CHD1 YPEL3 TBL2 SESTD1 SREBF1 BAZ2A ITGA3 WDR82 PPP4R4 PMPCA GBF1 ESCO1 TUBGCP4 ZFC3H1 ISL2 TMEM254 COL6A3 PMS2 LRCH4 FBRSL1 PDCD2 ANK3 UBAP2L IDH3B PLXNB1 MACF1 POLR3A PDS5B FBN1 ARHGAP1 CALM3 KDM6A TAF4 ASGR2 PKD1 CSTF3 RALGDS CAD KMT2B RPAP2 ABCF1 NOB1 SCAMP2 CHD7 PSMD1 AGRN CDK11B CENPM MUC19 RNF207 TRAPPC11 ZFR CDC5L PSMC3IP CRISPLD1 BTBD8 DDX1 CUL9 GLS ZNF57 POMT1 RPGRIP1L UCKL1 ZNF598 STK39 TIPIN HES1 WDHD1 AKAP8 ANKRD28 STAT6 ARHGAP11A ZFX PTPN13 AGFG1 ACTMAP SMG5 SCNM1 GALNS VPS11 UBA3 COL1A2 EXOSC10 EXOC2 SPAST SUPT5H PLAU DNMT3A GCNA NUP107 SMG1 SRSF11 PSMD13 FREM1 LETM1 NUDT21 RANGAP1 COL6A2 DENND6A RBM6 SEMA3G MRTFA ADAMTS1 DRAP1 TOMM40L PARP6 COL6A1 HERC2 DCUN1D1 MYO19 CELSR1 PHRF1 TRMT11 WRN SRRM2 SNX2 ARAP1 ALG13 DDX23 UBP1 DOCK5 TINAGL1 RSPRY1 SMG6 MTOR ZNF408 GADD45A RCC1 ZNF268 UBAP2 CLSTN1 TANC2 PIK3CD USP53 SFMBT2 SCRN2 NEMF TIMELESS RHBDF2 CREBBP SBNO1 RECQL5 CYB5R3 DDX39A ACAT1 RAB11FIP4 MPP3 NISCH ZNF512B ARL8B CNOT10 UBTF VARS1 FAIM ZMYM4 XRN1 PER2 TRIM66 MAT2A RPL9 TRAPPC2L G3BP1 CYTH3 EIF3C NOC4L ANKFY1 MAP9 SRPX TNIP1 WASHC2C SLC25A1 COL9A3 MRPS5 RPL14 ADCY3 NBPF14 TUBB6 CSF1 ABCA1 ATAD3A COPA LRP8 KIAA0930 EMC1 AARS1 TSR1 ATOSA RBMS2 NAA40 ATP6V1E1 LARS1 DIDO1 COL7A1 TLE4 TNRC6C HMMR CASC3 PHF12 PAPOLA NCOA7 SAP130 FBXL13 PLEC SUCO SLC35E2B CRYBG1 FOXP1 ERCC3 UBL4A PTPN22 YLPM1 LIN54 DOCK1 VPS52 GPALPP1 HERC1 SZT2 ZNF773 PPP1R14B DENND2C FBXO21 VEGFA EIF4B GABPA POLR3D CCDC47 ULBP1 KEAP1 CBX8 SMC6 LRRC45 DKC1 SLC12A6 EIF3J RBM3 AIDA GTF3C5 PREX1 MAPK8IP3 EIF3CL FBXO38 NEURL4 SMARCC2 MAP2K3 URB1 CXCL8 DCAF1 BLTP3B URI1 TLE1 CSNK2A2 ASAP3 PFAS AP1G1 ADAM22 HIP1 NLE1 SF3A1 TOP1 TLE3 TOP3B HUWE1 STK33 GPI SBNO2 COL1A1 GSTP1 STIP1 UFL1 SPEG SLC25A38 DLG5 DOT1L PTPRU PHLDB1 CDC42BPB JMJD1C LTBP2 UBR2 SLC29A2 SMARCA5 USP33 IFT81 MCM6 ATIC RFC1 KHSRP COL18A1 TBK1 ZNF280C CSTF2 IFT172 SEMA7A SYNE2 UBE2Q1 HIP1R DUS2 GTF2IRD1 PAN2 RAP1GAP VAMP2 RADX BLM PDIA3 PTCH1 ANKHD1 CACNB1 LRP1 SRSF10 ZNF281 DYNC2H1 CHD8 ZNF669 TMEM63B ZNF286A NVL CEP192 PARP2 ACADVL DPH7 WDR62 MCM4 CDCA5 FUBP1 MBD6 DHX8 MAGED4B MTF2 ATXN7L3 DIAPH1 NCAPD3 ATP8B2 TAOK2 PLEKHA4 FRY DNAH17

Column: 41467_2024_46596_MOESM14_ESM.xlsx-Fig_S18-supplementary_Fig_18e
Genes (20): IGF2BP2 RBFOX2 LIN28B QKI AGO4 TNRC6C SRSF1 DICER1 DROSHA AGO2 AGO1 CPSF6 HNRNPC PTBP1 DGCR8 IGF2BP3 TNRC6A ELAVL1 AGO3 IGF2BP1
